Paper: PMC6050708
Source: Rummagene, which extracts columns of genes from supplementary tables. Genes are given as human symbols even where the study used another organism, and not in the table's order.

Column: 13227_2018_105_MOESM2_ESM.xlsx-segemehl_-_raw_data-Unnamed_0; 13227_2018_105_MOESM2_ESM.xlsx-calculations-Unnamed_0
Caption: v0.1.7 software and the ribosomal gene RPL31 as a reference (Fig. 3; Additional file **2**)  Additional file 2. Comparative transcriptomic analysis of NK genes in the onychophoran E. rowelli showing the average number of matched nucleotides per position and GB (upper table) of all studied NK genes from different transcriptome libraries of partially pooled embryonic stages, and the relative expression level in comparison to the abundance of ribosomal protein RPL31 transcripts (lower table) obtained from the short read mapping analysis
Genes (46): RPL24, RPS28, RPSA, RPL39, IL32, FAU, RPL9, RPS3A, RPS23, RPL37A, GAPDH, RPS15, RPS24, RPL11, RPL18A, RPL10, RPL5, RPL6, RPL3, RPS5, RPL13A, RPL4, RPLP0, RPL31, RPS15A, RPLP2, RPL22, RPL10A, RPL8, RPL35A, RPL7A, RPL7, RPS27, RPL17, RPL38, RPL15, RPS29, RPL28, RPL34, RPS27A, RPL23, RPS13, RPS9, RPL21, RPL32, RPS21

Column: 13227_2018_105_MOESM2_ESM.xlsx-references-Unnamed_0
Genes (45): RPL13A, RPS27A, RPL37A, RPL32, GAPDH, RPL18A, RPL6, RPL39, RPS28, RPL24, RPS15A, RPL11, RPS24, RPS13, RPL31, RPL8, RPL34, RPS21, RPL28, RPS27, RPS29, RPL5, RPSA, RPL7A, RPL10A, RPS15, RPL10, RPL9, RPLP2, FAU, RPS3A, RPS9, RPS5, RPL15, RPLP0, RPL22, RPL7, RPL38, RPS23, RPL3, RPL21, RPL35A, RPL17, RPL4, RPL23
